Paper: PMC6777540
Gene lists read by software from the paper's tables and supplementary files (Rummagene). Names were converted to human gene symbols, whatever the organism studied; row order is not kept.

Column: fpls-10-01192.nxml--Mammal_Hs
Caption: ER transmembrane sensor inositol-requiring enzyme (IRE1) (Hetz and Glimcher, 2009; Hetz et al., 2011) (**Table 1**)  ER stress regulators and their functionsIRE1XBP1ATF6PERKeIF2αATF4
Genes (5): ATF6, ATF4, EIF2AK3, ERN1, XBP1
